Paper: PMC10928210
Gene lists read by software from the paper's tables and supplementary files (Rummagene). Names were converted to human gene symbols, whatever the organism studied; row order is not kept.

Column: 41598_2024_56367_MOESM5_ESM.xlsx-Table_S2-Up-regulated_and_down-regulated_genes
Genes (309): COL12A1 KHDRBS3 RACGAP1 PHOX2A HSPA4L S1PR1 PKNOX1 KCNMA1 ANK2 CAD BORCS5 MAPK4 ASB5 HK1 NRM FGF1 CALHM5 SIX4 INIP FRMD6 AUTS2 NMI GPHN CTTNBP2NL LIMK1 ABCD2 SH3BGRL2 CD74 TBC1D9B THSD7A PDE2A LOXL1 KCNJ2 SPATA18 GINS1 RUMY1 SMYD2 UCHL3 PNN KHK RAB4A HLCS TENT5C RAPGEF4 KIF21A DEFA3 C1orf216 PLD1 PRPH POP5 ZNF473 CCDC102B CUEDC1 TUB GRAMD2A CCDC180 SSTR1 CHID1 DSCAML1 DUSP16 LEFTY2 KCNA2 CASKIN2 DOP1B RTTN POLA1 SHC4 UBE2E1 MSH4 CYP4F11 HARS2 FDXR RYR1 TPD52L2 COA6 RPA3 RBM11 TNNC1 VXN GPR4 POLR1E COA4 OGFOD1 CEBPA QRFPR SLC16A7 MSX1 SERPINE1 BTC RMND1 CFAP126 PIGA RTL3 COMP PIF1 NALF1 NEBL TSPAN2 GAPVD1 MFHAS1 GPC4 MRPL14 RUNDC1 ACAN MINAR1 ARL16 SOST REEP1 PTPN21 SLC39A10 LUC7L FZD3 MYCBP GOLT1B NEO1 TBC1D23 SNAP29 RAB9B C1orf162 EIF2AK3 FBXO16 CNOT1 LYPLA1 HDIP1 TAC1 BHMT2 CAMK2D APOA2 TUFT1 VPS13A ZNF449 GNPDA2 LRRC23 LGR5 FRK SOCS7 VBP1 KBTBD8 CALCA HYKK INTS13 NPAS3 MIA TGFB2 GLB1L KCND3 TMEM17 AK4 GPRC5A OGN TSPAN8 KCNIP4 SC5D PCNT QSER1 RAI2 NAA20 NTAQ1 MYO6 YBEY SPINT2 KCNJ3 CIPC WDR70 CEP15 PMM2 TOP2A CAPS2 IRX6 KATNBL1 SERPINI1 CMKLR1 SERPINB8 GAB1 STK39 TYMS AP2B1 LRRC4 OAS2 KCNAB1 CDK14 TIMM23 DGKH EHD3 ZDBF2 LMLN SSTR2 AADAT NACC1 MAN2B1 BRCA2 SSUH2 ARHGEF9 KCNJ10 RASL12 LGALS9C PI16 ARSJ GNL2 BSCL2 TNFRSF12A PXDC1 BTN3A1 ZNF12 GUCY1A2 TTF2 DYRK3 PYGO1 TMEM191C ZNF606 HSPA4 SGMS2 UCHL1 SNTB2 CD200 LRRN1 RHBDL2 FMO4 PDE8B MILR1 CKMT2 EIF3J ROR1 GREB1L ITGB8 METTL14 HRCT1 MYO1F TAF1A XRN2 KIF3A NSMCE2 HSPB7 FADS3 DDAH1 ERBB4 PRDM6 KRT17 GET3 B4GALT4 IQCJ-SCHIP1 MTMR12 NMB FLACC1 MORN2 IFIT1 RRP12 DEMA1 JAML ADPRHL1 C18orf32 WDR54 ZFX ASCC1 AGL SHROOM2 CFAP263 CES1 PDK3 ARRDC4 ST7 CMTM4 FREM1 SCO2 ZNF469 PCDHB6 ZNF304 NDUFAF5 PRR5L DPH3 AKAP5 SEC11C GMIP PSME4 FHOD3 DIRAS3 CAMP KIAA0408 LMO3 RFX7 FRAT2 TOP1 AFF3 DNAJC6 COL15A1 SUGT1 NCR3LG1 INTS9 PECAM1 ANKRD34C NMNAT2 DOLK MSANTD3 LEF1 ASF1A TBC1D10C TAF4B MSMO1 ARMH4 MAP2K1 GABRA4 FMO3 UBA3 RAP1GDS1 ZNF263 MTSS1 NLRP12 STXBP5 PRPH2

Column: 41598_2024_56367_MOESM6_ESM.xlsx-Sheet1-DEGs_and_WGCNA_module_genes_have_266_genes_in_common
Genes (249): CEP15 OGFOD1 MSANTD3 SSUH2 TIMM23 DGKH YBEY SOCS7 INTS13 PKNOX1 RBM11 MRPL14 ZNF263 PLD1 ARL16 C1orf216 GAB1 RPA3 DDAH1 MFHAS1 AKAP5 SLC16A7 COL12A1 PDK3 RTL3 ABCD2 CDK14 MYO6 QSER1 NCR3LG1 FRMD6 TUFT1 TMEM17 PNN PRPH SMYD2 CHID1 KCNJ10 AGL LOXL1 TOP2A LMLN COA6 CCDC180 DIRAS3 TPD52L2 SPATA18 GNPDA2 PHOX2A FGF1 VPS13A C18orf32 PYGO1 HSPA4 COA4 AK4 MINAR1 SEC11C MILR1 PIGA NEO1 CFAP263 GET3 WDR54 ZNF606 RACGAP1 NPAS3 GOLT1B UCHL3 TOP1 RHBDL2 SERPINE1 CMTM4 VBP1 LRRC23 FREM1 ERBB4 STXBP5 TENT5C SGMS2 PCNT NAA20 CMKLR1 AFF3 UCHL1 CALCA KIF3A PCDHB6 NSMCE2 BHMT2 ANK2 DUSP16 CYP4F11 BTC PRDM6 FZD3 RRP12 BORCS5 SOST GAPVD1 PI16 KHDRBS3 METTL14 TAC1 ST7 MYCBP ARSJ BRCA2 HSPB7 KCNJ3 RUNDC1 GABRA4 BSCL2 CD200 EIF2AK3 COL15A1 PSME4 LYPLA1 AUTS2 SNTB2 EIF3J INTS9 ASB5 ZNF304 DOLK GPC4 HK1 RMND1 ASF1A KCND3 TSPAN8 REEP1 SUGT1 CTTNBP2NL HDIP1 FRK ZNF12 KBTBD8 POLR1E PXDC1 UBE2E1 RAB4A IQCJ-SCHIP1 KIAA0408 KIF21A FADS3 FMO4 SHC4 STK39 TYMS NMNAT2 GINS1 SLC39A10 KATNBL1 MSMO1 SC5D ZNF469 POP5 MTSS1 NDUFAF5 THSD7A HRCT1 RFX7 FBXO16 DOP1B DPH3 ROR1 CES1 CNOT1 GPHN TTF2 HARS2 DNAJC6 HSPA4L ZFX ITGB8 TAF4B FHOD3 TNNC1 ADPRHL1 RTTN HLCS TMEM191C CAPS2 MTMR12 PMM2 SNAP29 POLA1 RUMY1 SSTR1 SIX4 ACAN SPINT2 RYR1 LGR5 QRFPR NALF1 PDE2A UBA3 GNL2 INIP LMO3 ZNF449 RAI2 VXN ARHGEF9 LRRN1 CALHM5 TGFB2 ARMH4 LEF1 NACC1 ZDBF2 COMP WDR70 TAF1A GPRC5A LUC7L PDE8B FLACC1 KHK PTPN21 DEMA1 EHD3 RAP1GDS1 ASCC1 FDXR B4GALT4 ARRDC4 CIPC NTAQ1 HYKK SERPINI1 TSPAN2 ANKRD34C DYRK3 LEFTY2 MAP2K1 MSH4 CAD NRM ZNF473 XRN2 CUEDC1 KCNA2 GREB1L CFAP126 RAB9B TBC1D23
